Paper: PMC6470723
Gene lists read by software from the paper's tables and supplementary files (Rummagene). Names were converted to human gene symbols, whatever the organism studied; row order is not kept.

Column: Table_2.xlsx-Foglio1-Supplementary_table_S2_Teorethical_coverage_of_genes_in_Ion_Torrent_panel_2
Caption: Theoretical coverage of genes included in Ion Torrent panel 2  Click here for additional data file
Genes (24): CD3G, PNP, CD8A, CORO1A, ITK, STIM1, CD3D, RHOH, CD3E, LAT, STAT5A, ZAP70, MALT1, MST1, IKZF1, ORAI1, CD247, FOXN1, MAGT1, TNFRSF4, CARD11, STAT1, UNC119, LCK

Column: fimmu-10-00316.nxml--GENETIC_DIAGNOSIS
Caption: performed. Functional studies were conducted for most novel variants and results are reported in **Table 2B**  Mutations detected in our PID cohortRAG1RAG2IL2RGJAK3ADACD3DIL7RARPC1BCD40LGXIAPJAGN1CECR1CARD9MYD88NRAS
Genes (13): JAGN1, XIAP, ARPC1B, RAG2, NRAS, CD3D, IL7R, ADA2, IL2RG, CD40LG, ADA, RAG1, JAK3

Column: fimmu-10-00316.nxml--NEUTRAL_VARIANTS_AND_VUS
Genes (8): PLCG2, NFKB1, ADA2, TNFRSF13B, BMP4, NOD2, TCF3, CD40LG

Column: fimmu-10-00316.nxml--Gene
Genes (15): RAG2, ARPC1B, CD3D, JAK3, XIAP, MYD88, CARD9, CD40LG, ADA, ADA2, IL2RG, RAG1, IL7R, JAGN1, NRAS

Column: Table_4.xlsx-Table_S4A-Supplementary_table_S4A_Teorethical_and_obtained_coverage_of_gene_intervals_in_Haloplex_platform_panel_1
Caption: 73,061 amplicons. The designed probes capture 25 flanking bases in the coding exons regions (**Supplementary Tables 4A,B**)  (A) Theoretical and effective coverage of gene intervals in Haloplex platform panel 1. (B) Theoretical and effective coverage of gene intervals in Haloplex platform panel 2  Click here for additional data file
Genes (552): TNF, CCR3, CD5, CFP, IL7R, CD55, IL36A, CXCR2, PIK3CD, IL10RB, CD28, IL4, KLRC2, SERPINB13, CCNE2, IL6R, ICAM3, CCR7, MSH6, CXCR6, NFAT5, CYP1B1, CCL20, NFKB1, RAP2C, CR1, PML, SMARCA2, CCL18, SPINK5, PTPN22, PIGA, IL17RD, TFRC, OAS1, PIK3C2B, IFNL1, PIK3C2A, TNFSF10, SYK, APOE, PIK3R3, ITGAL, CCL3L1, ITK, FHL1, FOXP3, IL27, KLKB1, INS, CD1D, IL11, CD207, PPBP, HAX1, NFATC1, CARD9, CFHR1, CCND3, ERBB3, CCL4L2, IL38, IL13RA2, C2, CD3G, CXCL12, IGLL1, PRKCD, FLT3, TLR4, CCL3, IL24, CD53, XCR1, LYN, IL10, C6, TUBB, TAPBP, C1R, PTPN6, IFNGR2, ANXA5, FABP4, SLC37A4, IL33R, RUNX3, PRKDC, FCGR3A, C3, TNFRSF13B, SMAD5, IFNGR1, CCL17, CORO1A, IRAK1, CXCR3, CASP3, CFI, AICDA, CCL27, IL22, CAPG, CDH17, UNC93B1, NFATC4, CXCL6, SMARCAL1, CFD, CCL23, IL36G, SP110, CYBB, CCL22, CCL25, UNC119, IL18R1, IFNL2, JUN, PTPRC, MBL2, STAT3, CD8A, RFXAP, NOS2, IFI30, GFI1, LBR, IL17B, C1QC, NFKBIA, C5, IL23A, RELB, CD40, WAS, IL20RA, IL32, PAPPA, RAD54B, MYO5A, CDKN2A, IL36RN, BRCA1, IL21R, TAP1, MS4A1, C7, LRRC8A, STAT4, RAG2, TAS2R42, ERAP1, CXCL2, FCGR2B, IL18BP, CCL24, CXCL11, CCL21, IL12RB1, NBN, MKI67, IL3RA, A2M, IRS2, CRP, G6PD, RASGRP2, IL31RA, BAX, FERMT3, TNFRSF10A, IL11RA, APOB, IL22RA2, C1QB, IFNLR1, LIG1, JAK3, TLR3, CARD11, IKZF1, TREM1, CD80, CXCL8, LTB, PTPRJ, SH2D1A, SELP, PF4V1, FPR1, IL1R2, CASP10, IL10RA, GZMB, STXBP2, FASLG, IFNAR2, OAS2, CEBPE, ITGB2, NEU1, LPIN2, BMPR1A, PDK1, IL31, ADORA2A, TAP2, TNFRSF13C, CXCL9, CIITA, PNP, CCR2, CCL3L3, FCGR2A, CCL28, CCL15, CCL19, MYD88, ELK1, BTK, GLP1R, NEK1, TRAF3, CD79B, AIRE, ARPC5, NOD1, CARD6, XCL1, ABCA1, IL1RAP, MMP3, IL13RA1, FAS, MMP14, CD4, WWP1, CD3D, THBD, CCR4, RAB27A, IL5, ELN, IL16, RNF168, TLR8, CXCR5, CCL2, CFB, ADORA1, LIG4, TRIO, IRF2, CLEC7A, IL3, CD40LG, ZAP70, ATP6V0D2, IL5RA, IL1B, LYST, NOS3, FECH, BCL6, CCR5, IL23R, TLR5, STAT1, IL25, LCK, ELANE, ECM1, DOCK8, RAB27B, CXCL10, TEC, CDC42, C4BPA, SOS1, ORAI1, LRP2, IL20RB, CSF1, CD27, C5AR1, IL36R, VDR, FOXN1, CD22, F11, DNMT3B, PMAIP1, CXCL16, ITGAE, CCR1, XCL2, KIR2DL3, IL2RA, MRE11, CFTR, NCK1, CCR9, CX3CR1, CCL13, CXCL1, UNC13D, CDKN1B, C1S, VAV2, ITCH, ALB, IL19, STAT2, IRAK2, CD6, NFATC3, ADA, CD3E, NME1, CCL1, NMI, IL15RA, CX3CL1, IL36B, FOS, TCF4, IL17A, IL12B, TLR10, C9, NLRP12, BMP4, IL17C, GSK3A, CXCR4, CTSC, IL21, VAV1, CD19, LCP2, RPP25, BLNK, SMAD7, ROR2, TLR7, TNIP1, SBDS, EGF, CYBA, CCL11, LEPR, RIPK2, SERPINB2, CD79A, ARMS2, RFXANK, IL12RB2, IL17D, IL17RB, IL13, IL17RA, C8G, SRPX, LTA, PXDN, C4B, IL1RAPL2, CSF3R, APOL1, IL17REL, TMC8, CD247, IL26, CTSS, IL9, SLAMF1, EDN1, UNG, CD59, XIAP, IL1RN, FADD, RAC2, BMP2, DUSP6, SKIC3, BCL2, CCL26, IL20, C4A, STIM1, IL17RC, IFIH1, BLM, NOP10, PAG1, NLRP3, CHUK, CCR10, LY96, IL37, LAMTOR2, TLR1, DCLRE1C, IL9R, NRAS, CFH, GATA2, LECT2, TNFRSF1B, NTRK1, CD81, IKBKB, MEFV, CCL5, MC4R, ATM, TLR9, G6PC3, SELL, ARPC1B, SIGLEC7, AVPR1B, C8B, PBX2, NCR3, LBP, CCL4, CXCL17, NCF2, MPO, CCL14, CD1E, MCM4, ID3, IL2, AGER, MMP8, SMAD4, DKC1, IL27RA, RAD50, CASP8, STX11, SERPING1, IL2RG, NFATC2, EBI3, CCR8, FYN, CXCL3, NOD2, C8A, CABIN1, CCL8, ZBTB24, RAG1, IL7, SIGLEC1, WIPF1, IL33, ABCB1, CCL16, IL18, NFATC2IP, TLR2, GHR, IL6ST, IL4I1, IL17F, CXCL5, IL6, IL1R1, PAK1, NCF1, TERT, IKBKG, LAD1, TNFRSF1A, WASL, IFNAR1, FYB1, IRF3, AP3B1, CCL7, IL2RB, IL18RAP, TYK2, P2RX7, NHEJ1, C1QA, NCF4, IL12A, NHP2, LILRB1, AK2, IL34, ARPC4, IRAK4, C4BPB, PF4, ACTB, CXCL13, ACKR3, GRAP2, TLR6, STAT6, MASP2, ITGA2B, HCAR3, PPT2, PDE4D, VWF, IL15, TMC6, CR2, IL22RA1, MAGT1, OPRD1, RFX5, CNTRL, IL1RAPL1, PMS2, AR, PRF1, VEGFD, ICOS, FCRL5, ADRB2, PSTPIP1, CXCL14, CD86, ICAM1, VPS13B, CCL4L1, VCAN, TACR2, CCR6, IL17RE, IFNL3, IL4R, SOD2, LAG3, ITGAM, LTF, AGT, TNC, IL1A, MVK, SLC35C1, MALT1

Column: Table_4.xlsx-Table_S4B-Supplementary_table_S4B_Teorethical_and_obtained_coverage_of_gene_intervals_in_Haloplex_platform_panel_2
Genes (585): FYN, CCR2, SLC37A4, IRS2, RAD54B, CFTR, IL6R, ABCA1, BCL10, FOS, PLCG2, IFNGR1, LAMTOR2, EDN1, BLNK, CD79A, IL12B, CD80, NEK1, TLR5, GSK3A, PGM3, CD6, CCL4, KLRC2, CCL5, MSH6, TMC6, BMPR1A, NFATC3, RFXANK, TRAF3, MMP14, C8B, IL38, POLE2, IRF3, CNTRL, TRA, IL17RE, A2M, ADORA1, NHP2, IL20RA, LY96, TEC, RAG2, IL17F, CLEC16A, CCL15, SIGLEC7, C8G, CCR3, CDH17, IL21, CXCR5, CD81, IFNAR2, MYD88, TAP1, ARPC4, DNTT, CD22, IL19, MS4A1, MMP3, IL15, BCR, CXCR3, BMP4, MSN, SERPING1, IFNL2, PTPRJ, CHUK, CFH, IL36RN, CD19, TLR10, RAB27B, CCL23, ICAM1, CCL1, ELANE, CDC42, IL1A, CCL7, XRCC4, IL17A, C1R, C2, TNFRSF4, TNIP1, VWF, IL7, ELN, SMAD5, CXCL9, MASP2, IRAK2, C8A, IL22RA1, NFATC2IP, HCAR3, AK2, IKBKG, IKBKB, SELL, TCF7, CCR10, LAG3, JAGN1, C9, LIG1, TLR1, IL11, IL13RA1, LEPR, JUN, CXCL14, PTPN6, RAB27A, C1QB, C4BPB, PIK3CD, IL1RAPL1, CXCL6, XRCC5, APOL1, TAS2R42, IL22RA2, CCR7, FCGR3A, TNC, PTPRC, LIG4, CCR1, IL6ST, NEU1, PPBP, IL2RA, IL23R, ACKR3, TLR6, IL33, IFNLR1, CTSC, IRAK4, PF4V1, APOE, PDE4D, CCR5, STAT2, GZMB, BAX, ITGAE, IL1RAP, LAD1, NFATC2, P2RX7, TCF3, AP3B1, PRKDC, IL18, LCP2, CX3CR1, IL1RAPL2, TNFRSF13B, CSF3R, TLR3, IL27RA, NOP10, RFX5, PRF1, BMP2, TERT, EGF, CXCL3, IL3RA, PIGA, MC4R, CFI, PRKCD, CXCL11, PF4, IL17D, ABCB1, STK4, ECM1, IRF2, MVK, SH2D1A, AKT1, EBI3, ATP6V0D2, FCGR2B, C5, JAG1, IL36G, CD3G, C3, ZAP70, ADORA2A, CCL28, FPR1, GRAP2, IL1R1, CTSS, CXCR2, XRCC6, ADA, ADRB2, SLAMF1, IL10, MRE11, KRAS, SP110, IL15RA, CABIN1, PXDN, CD28, ITGA2B, C1QC, CXCL5, ITK, STAT4, CARD11, CASP3, WWP1, DKC1, IL1RN, LRBA, UNC119, SELP, FCGR2A, LRP2, AVPR1B, TNFRSF1B, NOD1, UNG, FASLG, ADA2, IL9R, IRAK1, H2AX, G6PD, CARD6, LTA, LBP, IL18BP, CASP8, IKZF1, KLKB1, C4BPA, CCL19, INS, FABP4, IFIH1, CYP1B1, IL4R, CYBA, CD247, ERBB3, STAT1, CXCR6, HAX1, PIK3C2A, CCL27, CORO1A, CXCL12, XCL1, CCL20, CCL3, MEFV, TUBB, MAGT1, IL20RB, ALB, CCL8, CFB, IFNGR2, NFAT5, TRIO, PDK1, CDKN2A, IL10RB, UNC93B1, PAG1, CD40LG, VAV2, PMAIP1, FOXN1, IL27, RAD50, TAPBP, IL10RA, NCK1, STAT3, TP53BP1, CCL4L1, LECT2, CCL14, JAK3, TAP2, ITGB2, IL7R, RASGRP2, CXCL13, DNMT3B, MMP8, IL16, RUNX3, OAS2, STXBP2, IL5, CCL26, CXCR4, LYST, IL32, IL3, SMAD4, NBN, CCR8, IFNL3, WIPF1, AICDA, DCLRE1C, IL4, RPP25, RAG1, CCL22, TYK2, IL31, CD207, GATA2, CLEC7A, IL18R1, IL2, PML, TFRC, CTLA4, IL11RA, IL18RAP, G6PC3, MCM4, IL17RB, RAC2, STAT6, TLR9, IL2RB, NHEJ1, ICOS, RNF168, PSTPIP1, CTPS1, CARMIL2, CFP, CCL2, GHR, NLRP12, TNFRSF10A, IL17B, NCF1, CARD9, MKI67, PTPN22, SPINK5, IL17REL, LTF, IL4I1, IL17C, LPIN2, BTK, RFXAP, FHL1, SERPINB2, TLR8, PSMB8, C1S, FYB1, IL13, STIM1, FADD, CXCL10, KIR2DL3, NOS2, TBX1, IL12RB1, SOD2, CD3E, CCL17, FOXP3, CCL24, SRPX, CCL13, IL21R, FLT3, FCRL5, CCL18, IL12A, NTRK1, IL33R, LILRB1, VAV1, ELK1, ID3, LTB, CR1, RAP2C, NFATC4, CXCL17, ITGAM, LRRC8A, XCL2, TCF4, IL31RA, CD8A, LCK, VCAN, CX3CL1, SMARCA2, ARPC5, THBD, CCNE2, AGT, CD40, IL2RG, RHOH, VEGFD, NFKBIA, IFNAR1, NRAS, NFATC1, IL6, PIK3R3, SLC35C1, SKIC3, CD3D, ICAM3, CCR4, PNP, TNFSF10, CEBPE, CXCL8, IGLL1, CXCL2, AIRE, DOCK8, TLR7, NLRP7, AGER, IL36R, ACTB, UNC13D, MYO5A, TNF, CD55, TTC7A, TLR4, CCL25, CD5, ARPC1B, RNF31, FECH, NCF2, CCR9, IL20, CSF1, ARMS2, APOB, IL9, TMC8, BCL6, PMS2, WASL, IL26, ANXA5, IL24, CFD, CCR6, C5AR1, IL34, GFI1, SIGLEC1, SMAD7, TNFRSF13C, MBL2, CD86, CD27, MPO, IFI30, CAPG, CD59, SMARCAL1, PPT2, CD1D, IL13RA2, IL37, C1QA, ERAP1, CCL16, BRCA1, LYN, LBR, CD1E, PAPPA, IL1R2, BLM, CRP, MALT1, IL5RA, SBDS, GLP1R, PBX2, NOS3, ITCH, CD4, DUSP6, CCL21, IL17RA, IL12RB2, OAS1, CASP10, F11, VDR, CR2, IFNL1, C7, TREM1, TNFRSF1A, STX11, NOD2, IL17RC, IL22, TPP2, BCL2, RELB, CXCL16, CD79B, CIB1, NFKB1, NMI, CXCL1, DOCK2, CYBB, CD53, NCF4, FAS, SOS1, XIAP, VPS13B, AR, NCR3, PIK3R1, CCL3L1, PAK1, C4A, ATM, CCND3, TLR2, RIPK2, IL25, NLRP3, PIK3C2B, ITGAL, XCR1, CFHR1, ZBTB24, CIITA, IL23A, IL17RD, TACR2, IL36A, NME1, ORAI1, WAS, SYK, CCL11, SERPINB13, OPRD1, IL1B, FERMT3, IL36B, CDKN1B, ROR2

Column: Table_3.xlsx-Foglio1-Supplementary_S3_table_Theoretical_coverage_of_genes_in_Ion_Torrent_panel_3
Caption: the third panel (panel 3) includes 62 genes for CVID (240.01 kb) (Supplementary Tables S1–**S3**)  Theoretical coverage of genes included in Ion Torrent panel 3  Click here for additional data file
Genes (61): BLK, IRF2BP2, TNFRSF13B, IL12B, CD81, RELA, CTLA4, IFNGR2, TMC8, PIK3R1, UNG, CD79A, BTK, ICOS, PTEN, CD27, RAC2, NFKBIA, TNFSF12, CD40LG, IL21, MAP3K14, NFKB2, NFKB1, AICDA, ISG15, FYN, VAV1, LAT, TMC6, TNFSF13, NFKBIE, PIK3CD, IRAK4, NFKBIB, IFNGR1, CR2, TNFRSF17, TNFSF13B, CD40, CD19, SYK, LYN, IKBKB, PLCG2, IL12RB1, LRBA, REL, PAX5, CD79B, TCF3, MYD88, AKT1, IKZF1, RELB, STK4, IL21R, BLNK, CHUK, TNFRSF13C, PRKCD

Column: Table_1.XLSX-Foglio1-Supplementary_table_S1_Theoretical_coverage_of_genes_in_Ion_Torrent_panel_1
Caption: kb and the third panel (panel 3) includes 62 genes for CVID (240.01 kb) (**Supplementary Tables S1**)  Theoretical coverage of genes included in Ion Torrent panel 1  Click here for additional data file
Genes (14): CD40LG, GATA2, IL2RG, LIG4, AK2, RAG1, JAK3, IL7R, ADA, RAG2, XIAP, PIK3CD, SPINK5, SH2D1A
